Paper: PMC12721125 (part 39 of 164)
Source: Rummagene, which extracts columns of genes from supplementary tables. Genes are given as human symbols even where the study used another organism, and not in the table's order.

Column: peerj-13-20467-s006.xlsx-c5_go_v2023_2_Hs_symbols-Unnamed_96
Genes (1532): NCAPG2, PDE4B, CD47, HAND1, PTGER3, GRK1, OR1L3, CENPP, OPRK1, ITPR1, KIF2B, CDC42EP4, EGR1, MGP, LPCAT1, MAD2L1, CTBP1, TAF12, GNB3, ING1, RAB11A, PLK3, GPR137, ATP5MG, PDGFRB, SOAT2, KCNMB4, IFIT5, DTNBP1, TNFSF13B, CSF1R, FLOT1, CBL, AQP8, KCNK9, PIGY, CDC25A, RAB27A, CIB1, CHMP2B, SIRT6, DNAJC13, ISG15, PSMC6, C5, TRIM71, GDF9, UBE3A, MXRA8, NHERF1, HBG1, FOXK2, RAD54B, IL15, DYRK2, ERN1, PRKACA, COL21A1, ROBO1, CDK12, GABRA1, LRP4, FGF1, CAMK4, PAXIP1, DRD2, OPTN, ZNF365, TAF6L, TERF2IP, ENO4, MAP1B, FUS, CDC20, CCDC8, OSER1, DAB2, DIO1, TIMP2, ARID4A, CDC42EP5, AQP1, CSHL1, AGPAT1, PTH, CA10, DNER, HTR7, APOA1, SNAP25, CLEC5A, GABBR1, BPNT1, OPHN1, BIRC3, PAQR5, ATP6V0B, HFE, SPG11, GSTM3, FCER2, GDNF, OLFM3, ERBB3, CAST, THEM4, RUNX3, SRF, WNT7A, FBXW7, FRAT2, NFE2L2, SOD1, APELA, CTBP2, CLCN2, HAUS4, SLC38A1, CLIC4, ARPC3, ROCK1, CTSG, WDFY3, SLC24A3, ESR1, VAV1, AXIN1, H4C16, TIAM1, CCDC88B, NRROS, TP53INP1, SEL1L, GRPEL2, MTA3, PLXNA4, CCNE2, APPL1, MIER3, PEX2, SEH1L, PSPC1, MYO16, MINAR1, KHDRBS2, COPS3, RAC2, PDK3, GDF2, ZMYND10, BRME1, WDR45, NOP2, SEPTIN5, SLC20A2, GAMT, CLTC, CHL1, RFC3, SEPTIN8, DDI1, USP44, PLK1, CRY2, PDE4D, LARP1, SYT2, KREMEN1, FAM107A, CCDC88C, DNM2, BTC, DVL1, KRT4, PPP1R3D, MCRS1, LDB1, NOX5, OSBPL7, PRKRIP1, CLK2, FGD1, TMBIM6, HCN4, CEBPB, CYBA, H3-5, HOXD3, NCBP1, PLCB2, MMP25, CHRDL1, AR, CADM4, DGKK, ITGB8, C2, MYBL2, CYP3A5, USP20, CASQ1, ZNG1E, COX17, SLC10A7, C3AR1, ADH1B, IFNA13, WFDC3, CNOT7, MAPK8IP2, ATP5MF, MS4A1, CDC25B, DHX40, RARRES1, TWIST1, ZDHHC21, DUSP10, DYRK3, BPTF, KCNG3, POLR2J2, CTH, ATP2B1, RIPK3, CD63, WDR47, TFAP4, CFAP91, ARFRP1, SPTB, PINK1, P2RY10, TASOR, PIBF1, CATSPERD, F11R, TRADD, DLL4, PRKN, RABEP1, ATP6AP2, CHMP7, DSCAM, BMPR2, FOXC1, SNRPB, F7, ARHGAP6, LHX6, SYK, BRAP, SCNN1B, HOXD13, UTP20, CRTC2, HOXA13, G6PC1, IGFBP5, SLC7A6, MAP3K20, HRAS, ARK2N, CADM2, PAFAH2, CALHM5, ARHGEF2, HAUS6, ATMIN, ST3GAL5, CENPH, EPHB2, LCK, HSPA8, FGF12, S1PR2, GOT1, HPCA, GLP1R, CD200R1, GLE1, FOXG1, CPSF1, NDUFB4, DNAJC3, CISH, ARHGAP23, CD81, WDR19, NOP53, NKX3-1, FERMT2, UQCC1, FRG1, HCK, GML, ILF3, ARG2, INTU, SCARB1, NAA80, SERPINF2, SLC25A5, LILRB4, KITLG, PRKAA2, G6PC3, CARNS1, CAPN6, GPATCH3, FYN, AVPI1, NTRK2, SYNGR2, ITPR2, CLU, PCSK1, TBC1D3L, FBXO38, JAK1, INPPL1, HTR2A, PAX2, ERCC6L, BTLA, GAS6, RIOK3, AVP, C1QC, CAVIN2, MMP24, CYP2C9, CD1E, CXCL8, PSEN1, VCPKMT, GATA6, PARK7, INSIG1, DRD4, SIRT4, CLCF1, G3BP1, EDNRB, HGF, HAPLN4, GSPT2, NDP, RNASEH2B, EXOC3L1, RCHY1, PARD6A, SOCS1, CDC42, PIK3CD, PAK2, TDRKH, KEL, DNMT3L, KCTD13, ARHGAP32, PRKCG, GABBR2, HNRNPA1, TGFBR1, HTRA2, BCL10, NAIP, LPIN2, CCNB1, CASR, NLRP1, POGZ, USP39, CLN3, ALDH3A2, DAPK3, GBF1, INPP5K, CD46, EIF4E, TRAF3IP2, IP6K3, FGB, NOCT, MED31, IRX3, BEST2, HSD17B2, ATL1, NUP42, LYN, PARP1, CD24, FMO1, PICALM, CMA1, FZD3, COX7A2L, TUT4, RBM4, HYAL2, KIF4B, SPON2, PPIF, MMP9, AUP1, SLITRK1, DPM3, DAGLB, ATP6V1B1, YJEFN3, LYAR, SOX10, BBS12, SHLD1, CERS1, SIX2, PPEF2, BMAL2, STAR, RCC1, TESK1, KCNB1, FES, RNASEL, LRP1, ITGAX, MDM2, TBX3, BCL2L11, DIAPH2, HDAC1, EP300, NAB2, FZD7, CAPS, ERBB2, GTF2H2, MYO9A, DDX39A, KCNIP3, BMP7, RB1, TACR3, SERPINB12, LPIN1, SERPINB13, NAP1L5, PCK2, SV2C, EPHA7, YAP1, CFAP221, FXYD3, VCAM1, BCAP31, INPP5D, PTGDS, FOXQ1, FSTL1, CNOT2, DOCK11, SECISBP2, SPINT1, PIEZO1, DTX3L, CITED2, ZNF655, SMAD6, PUM1, EEF1A2, ATP2C1, KMT2A, KBTBD6, RAD17, TRIM6, PPARG, LILRB2, SIRT1, TPR, NRXN2, MBTPS1, SLC34A1, FADD, STK39, EIF2B3, YTHDF3, SIX1, WNT1, DLG1, JMY, TNF, ELOVL4, WDR24, TP63, SRSF7, CD3E, RARG, TMTC2, CDH2, ERCC2, BIN3, RELA, H2AC16, MRPS21, CCDC47, CRYAA, PALLD, TCAP, SLC27A1, MIP, DPF3, IL18RAP, MAPK1, BBS4, PARN, IL4I1, BPY2B, P4HA1, RAET1G, GPR26, HYDIN, BDH2, HNF1A, KAT7, GNL3L, POMC, BAD, NTSR2, VAPA, TERT, SH2B2, PABPC1, FCER1A, ATOH8, EPHX2, PFN1, DNAH17, STK11, CXCL17, CLDN25, DDB1, WNT7B, FPR2, HIP1R, IL17A, IST1, CIAO1, HNRNPU, DLX1, KDM6A, FAXDC2, FBXO27, SLC52A3, EYS, SNAP29, ISL1, FTO, SSU72L4, DAB2IP, SOX9, GLI1, ERBIN, TCERG1, PWP1, JAM3, ARMCX5-GPRASP2, MYH8, ATP8B3, LRRC52, WNT3A, GUCY1B1, SLC35B4, ARG1, GTPBP4, ZFP36L1, UROC1, SLIT2, SLC9A1, RNF180, DZIP1, PIH1D1, DLC1, RAET1E, PRKAR1A, GPLD1, BICD2, PFDN6, TLN1, RBFOX2, PDE9A, BOD1, MARS2, NFKBIB, INPP5B, CRHBP, ALDH18A1, CDH6, IL20RB, SFRP2, PKN2, SF1, GSK3A, BAG6, CBX1, SHANK3, NDUFA9, GHRL, DLL3, DCUN1D3, CDSN, COX6B1, JAK2, IKBKB, NCOA4, ING3, FBXO31, KIFC3, DDX1, FAU, PLA2G1B, TAF1, TXNDC2, PPP1R15A, SOS2, PKD1, ITSN1, EIF5, CDC42EP2, EOMES, MTCP1, BTK, CYFIP1, CAPN2, CYP1A1, PIP4K2B, SPHK1, PRDX6, VIT, NDE1, PCBD1, SOCS2, LAMC1, BAG5, HELZ2, NLGN1, OSBPL1A, RSPO3, HSP90AB1, ID2, PLCG1, HOOK3, ATP7A, CCL1, CRBN, PINX1, CYP2R1, CSGALNACT2, CAV2, PNPLA2, MAP2K1, ID4, CDC42BPB, RPS26, CEP295, EIF3F, BIN2, SLC28A2, PLXNB2, BICRA, ATP5IF1, KCNA7, GLI2, HLX, DCP2, RORC, MDK, LRRCC1, NPPB, EXT1, OLIG2, CMTM8, HLA-A, CDK9, IGF2, ATF2, BMP1, COL15A1, LATS1, DBH, CNIH2, IL4R, CIAO2B, GNAZ, YBX3, TPM1, THPO, APOC2, ULBP3, PPP1R3B, MBD4, OSBP, SLC38A4, FUT9, RHOA, IL1RAP, PPP3R2, FGF19, TRPC1, NEDD9, G6PC2, AMPD2, HDAC6, TRIB3, ICAM5, CCR3, CYP1B1, ARV1, TRIP12, GRHL3, MAD2L1BP, PAEP, SOD2, PCDH9, SH3GL3, LRP5, UVRAG, SLC1A3, ELMO1, EPHA2, STX1B, NNT, CRLF1, MGAT5, PLA2R1, SLC23A3, PARVA, GADL1, FER, RAD51, SYP, LGALS9B, IL7R, FZD6, MND1, TEPSIN, LTBP4, PLEK, MAPT, FECH, PPP3CA, SMC6, PML, CAVIN4, PRSS2, GOLGA2, TIAM2, RPL26L1, CEP85, TSLIG3A, AURKC, FGL1, FGF8, HBG2, PBK, SULT1A1, FUT8, ITSN2, IGF2BP1, SPART, TGFB3, USP16, MRPS22, NOS1, DLL1, LDLRAP1, DYSF, OCRL, NCSTN, TYROBP, SLC7A5, CATSPERZ, CXCR2, CD244, ARHGAP31, SPRY4, EBI3, CTSK, TCAF2, EGFR, APOC1, PHLDA1, SF3B1, CD86, DDX56, PDSS1, NDST4, PAX6, DCTN6, RTN4RL2, FMR1, NCR3, RS1, TNNT3, CCL14, KIF14, ATR, RIPK1, FBN1, KRTAP9-8, PRC1, ATP1A1, ATG9A, KIT, ATF1, TBX5, HSPA1B, HVCN1, SPCS1, UBE2C, ARHGAP18, NARS2, CAMKK1, RIF1, JADE1, GADD45A, FGF10, CBLL1, TIFAB, TNKS, PITRM1, SMO, TNFAIP3, ADSS2, NMUR2, PLA2G2F, SEZ6, TUBB1, GJA5, OR12D2, PRKCSH, CDK7, C1QTNF1, FAF1, TGFB1, EML3, MACROH2A1, MAPRE2, KCNJ1, ZDHHC12, C1QTNF3, NLRC4, MRPL14, UBXN10, TLR9, USB1, CCL21, NKG7, CSRP2, NOTCH4, CCDC88A, TMED10, IL10RB, KLHL25, BSG, BIN1, HPF1, ARHGEF11, MYO1A, RPL36, EIF4EBP2, PTPN22, PSPN, SLC18A2, SIRPA, CCN3, DHX9, FGD3, DRAP1, BRCA1, DAZ4, PPP3CB, RXRB, KIF19, OOEP, DSC1, GALNT17, CHMP5, PAOX, EARS2, LMX1A, RACGAP1, GPER1, RNASE4, DDO, SATB2, NDUFA1, RORB, THBS1, DNASE1, TPCN2, ARHGEF7, SNAI2, HELQ, CLEC4G, HBB, TRIOBP, CD14, CALR, ASAP1, SUPT20HL1, CHFR, PGAM4, TICAM2, JDP2, CRK, CFI, SPRTN, PRKCD, MARK4, ATP6V1E2, NEDD4, ITGB2, PANO1, LZTS2, WNT10A, SHB, CCNI2, DYNC1LI1, CNP, IL31RA, PSRC1, METTL4, HOXB6, COL9A2, ALPL, DEFB110, SLC25A17, FOXH1, ARF6, PTEN, DPEP1, GPR137B, SEPTIN7, CNGA1, ARHGAP15, CDR2L, NOD2, ITPKA, CD300A, VEGFA, THUMPD3, CFLAR, LIPA, KLK7, TFR2, BOLL, HSD17B4, MSC, GBP4, LGR6, STOML2, HES1, SHISA8, HNRNPAB, GNG13, NES, XPO4, BARHL1, CHRNB1, PPP1CB, BMP4, MT3, CCND2, CPNE3, CAV1, C5AR1, NCBP2, CDH24, ATP5F1B, NPRL3, NAV1, GGCX, BNC1, ITGA2, KIF16B, PARL, NUP58, PPM1A, SLC44A2, LRRC55, BCL2, KCNE1, MDH2, RFC2, GIPC1, NXT2, MTLN, ALG14, AVPR1A, MTIF3, CHMP1A, IL27RA, ZDHHC7, CIDEC, SAMTOR, KCNAB2, OLFM1, DUS2, ARHGEF12, ASXL1, KCNK2, SSH3, GBP1, TRIB1, SLC25A15, GLRX, CNGB3, RTEL1, CLIP3, ATP6V1C1, HIF1A, DACT1, MAN1A1, RET, UTP25, TOMM6, ASNS, CLSTN1, ZNF675, GNAL, CXCL12, CDC25C, BLTP1, RBM11, EVPL, NAIF1, RAD51C, BRWD3, LPAR1, TFEC, PLA2G4C, MAPK9, CCNYL1, C4A, DNTTIP2, MAP2K7, CD74, PNKP, PI4K2A, CD4, MRPS31, PCSK9, COL4A1, MRC1, SCN11A, C1QA, B4GAT1, CST11, PROM1, FABP5, CAMP, APBA2, RABGEF1, PACRG, TGM2, RB1CC1, WWC3, DNAH10, SAG, FCGR2B, NUAK1, DHX35, KRTAP1-5, PDGFB, PLSCR5, ATP6V1A, PLEC, UGT1A3, FKBP1C, IFNG, NOTCH2, CARM1, SPRY1, KMT2D, KMT2E, MEIG1, TECR, VPS54, BMP2, H2AX, PELO, PLPPR4, FGF9, IL21, SNCA, CNTN4, CTDSP1, ATP2B4, VAMP5, NLRP6, ST6GALNAC3, LTF, APPBP2, MYMK, ITGB6, COL2A1, F3, CA7, PPM1H, PTK2B, DOC2A, FOXD1, PHYH, DNAJC6, PIK3CA, MYBPC3, VPS4B, TSG101, LEMD3, MFNG, BPIFA2, BMPR1A, FXR1, LARGE1, ESAM, LAMP2, NEUROG1, FEV, CATSPER1, KCNQ1, FLNA, PREPL, PIGW, DDX3X, SLC46A1, ATL3, CCL4, DMRTB1, AOC1, RGS9, INO80, FGFR4, PDE6C, SLC22A3, RSPO1, PI16, SMARCA5, PDCD6, DLG4, MTDH, CELA1, SYNPO2L, GNAQ, CATSPER3, RAPGEF2, SPPL3, SETD1A, ENSA, CACNA1A, ATP8B4, LPAR2, RETN, TRARG1, CAV3, TCN2, COMP, GJB2, CMKLR1, NKX2-5, TOGARAM2, FGFR3, SLC38A3, CACNB4, FNIP1, DOCK4, TRPC5, CASP9, EFCAB7, H2BC12, NEK1, RAN, COMMD1, ARL13B, LRFN4, CACNB1, MT1H, CXCR4, UQCRC1, FGFR2, GBA1, STOM, PTK7, MGAT2, DSC3, VTN, TARS3, SLC13A5, ARL8B, RFFL, PIK3CG, ITGB3, MET, ERLIN1, RPS6KB1, SESN1, INO80C, SYT4, SLITRK6, MT-ND1, COPS5, LSG1, HTR3C, TMEM119, OR1A1, TBX19, CREBBP, GATA3, PIK3R3, ELN, RBMS3, TDO2, BMP6, PRKD1, FGF18, GOLPH3L, LMNTD2, CNOT9, ZNF207, NGF, HIP1, DDX17, PBX2, NRXN1, TMT1B, B9D2, BCL9L, NDUFS8, JAG1, SVIL, BRAF, HEY2, STRA6, MYO5A, PHF23, SYT11, IL23R, IFT27, DENND1A, RYR2, MIEF2, SRPRB, CCR6, SOS1, CALM2, UBE2B, CD96, BEX1, NSG1, DDX20, XCL1, BAG3, CYP2W1, CD151, KCNJ8, L1CAM, HNRNPA0, LEPR, SLITRK3, HIPK2, RPL10A, HS3ST4, SGIP1, ID1, SLC17A1, EEF1A1, MPG, NTN1, RAB7B, TMED2, PEG10, SEMG1, CACNG7, TSHR, EPS15, CLCN5, SGCB, MOGAT1, MEFV, NNAT, EXOC4, METTL14, DIS3, ALKBH5, LRP2, FABP3, CYP11B2, PHAF1, ZC4H2, LRRK2, SORD, CC2D1B, PRLR, AZU1, MAPK8, ARRB1, CRTC1, PHB1, FSTL4, ATP5F1D, SEMA3C, DAXX, ICAM1, SHROOM2, GRB7, TP53RK, OR8B4, SPAM1, TMEM165, PIKFYVE, RPTOR, TM9SF4, P2RX7, TLCD3B, SLC26A7, VDAC3, COL5A1, ATXN3, DET1, PERCC1, DOCK2, MYC, IFT122, TCIRG1, IL17REL, DNAJB11, SLC1A1, USP29, SPECC1, RAB7A, DACH1, SCRN3, CHRM1, TRIM62, DDR1, CFTR, LIF, ADA2, RIPK2, SORCS1, NTF3, APPL2, SLC12A6, TOPBP1, HYAL3, CR1, ETFDH, COP1, EPHB1, CHMP4C, KLK14, RNF19B, E2F7, VAMP2, CYRIB, CAMSAP2, FZD1, PEX14, HADHB, KCNV2, PIAS4, KCNE5, TRIM72, WASHC4, GPAA1, CPS1, IL9R, LCE1F, CNTN2, MUL1, NUP98, C1QL4, FLRT3, HYOU1, DUSP1, C2CD4B, LARGE2, JMJD4, AREL1, AQP12A, SMAD7, CHRNA7, IFT57, MTMR4, ATXN7, TMEM64, STX1A, LAMA1, BMAL1, APBB1, ARSB, GRIA1, CFAP53, ATP5MC3, P2RY6, CTNNB1, METTL21A, TEX261, MTOR, WTAP, LAMP5, FCRL3, STAU2, PRKCA, BAK1, ZDHHC1, GSTO1, OR11A1, CA1, HSPA9, KIF4A, TMEM98, OTC, MECOM, TET3, DLG5, ACTR1B, CCDC63, TFRC, PPIB, HAVCR2, PPP1R9B, CELSR1, IL10, DNAI3, XCL2, MYO18A, CACNG5, SENP1, BCAR1, FZD5, RUBCNL, HIPK3, TAF1L, EXOSC6, DIO3, TNFSF18, KIF3A, FKBP4, TLR4, EPB42, RBM39, HOMER3, VTI1B, CDK14, CACNA1C, IL12B, RALB, NR2E3, SPINK7, MKKS, ASAH1, MPPE1, PLEKHO2, ATP1A3, NR1D1, GID4, RAB11FIP2, ASPM, CCDC124, RELT, ALDH9A1, SLC25A3, DDA1, ATP5PO, CDH17, SLC5A3, CASP1, CYP27A1, TOP2B, KCNN2, SPP1, MPHOSPH6, CTNNBIP1, GIPR, UQCRB, RGS7, ITGAM, NDUFB8, PHB2, DOCK1, HOXB8, CTDNEP1, GABRA4, ATP6V1D, CD79B, GNMT, SEMA6D, PRKDC, SHLD2, NR1H2, MBP, RAB8B, CDK5, RAB14, MAPK15, WNK1, SKI, SLC26A6, EN2, CDK1, ITCH, GPR32, EYA4, CARD10, CCNF, ITGA6, HOXA10, CHTOP, ENPP6, CSRP3, ANPEP, CRYZL2P-SEC16B, ASB4, IL1A, NEDD4L, MYO1C, SART1, CCN6, SKIL, ATP13A2

Column: peerj-13-20467-s006.xlsx-c5_go_v2023_2_Hs_symbols-Unnamed_97
Genes (1515): EPM2AIP1, CCND1, KMT5B, NDE1, PRKDC, NPNT, ARTN, UCP1, NPY2R, CX3CL1, RELA, IFNA14, TOPORS, MKNK1, IL13, KRTAP10-1, SACK1D, PDE12, CST2, XPO7, BIRC5, KLHL24, RSPO4, CYP7B1, DYRK4, DUSP10, RECK, DNAJC6, MAPRE3, GUCY2C, GPS1, APBB3, ATP7A, VAMP1, LATS2, MYD88, EXOC7, CCNJ, NPSR1, DENND5A, YTHDF2, CLTCL1, NUAK2, ATP2C1, CDK15, CTSK, GLRX2, HACE1, ATP5ME, INPP5K, NOS1AP, SPX, NOD2, KATNB1, VIL1, KCNMA1, GPLD1, SERPINE1, POLL, CLDN1, CITED2, ATP6V1F, GJC1, PKD2, STAT3, CHD7, MYMX, TACR1, CD300A, NRP1, FGFR2, TBC1D4, UBXN4, SLC25A16, TBX2, PAX8, EPHA3, ARG1, INPP5E, AQP1, NOTCH3, CXCL2, PPY, NECTIN2, GATD1, ILK, SGF29, GPER1, NFKBIE, CXCR4, TOMM20, ITPR2, DTX4, CD274, DCAF1, OGT, TRIAP1, BMP2, CYFIP1, GALNT18, MAD2L1BP, MTRF1, NAIP, ATP5MG, BSN, GDF5, RMI2, PTGES2, RAD51AP1, NDUFS2, TCF7L2, APOA2, PCSK5, UTP3, BAG4, PARK7, MTF2, ARL8A, CKAP2, BMP5, NABP1, ASXL2, PTPN13, CTNNB1, TUT7, NLRP7, BCLAF1, FCN1, MRPS22, PPID, DPY19L2, ATP1A4, DIS3L2, GNG14, ARFGEF2, RFC3, DNAH11, SRSF9, CIDEB, CASQ2, PIGY, PNP, GRK7, CCNA2, JAM3, PPP1R3E, HNF1B, CD247, USP4, PTPRA, HIF1AN, CD8A, NCOA2, TIAM1, MT1HL1, PRKACB, BICRAL, ZBTB7B, NCK1, DUS2, SUMO1, CELA2A, CD160, DDX25, TSNARE1, PRPF18, KIF3B, SDK1, PUM2, PIK3R4, IL34, SSBP1, OPN1LW, DUSP22, NAGLU, MTA2, SFRP2, CNTN1, MACF1, KLF12, GORASP1, XCR1, TMEM175, CAMK2D, CTRC, OR1A2, GCC2, INS, METTL16, ZMYND10, RXRA, CATSPERE, PHLDA2, IFT140, CLCN2, KLF4, COBL, PWWP2A, CLC, D2HGDH, NHERF4, CDC42EP3, BTG2, SESN2, CD55, LRRK2, HGS, MAN1A2, FOXE1, RB1, HAVCR2, MGAT4A, PLIN2, SHROOM3, BFSP2, USP25, SLC8A1, KCNB1, NDUFC2, CCDC51, RFC4, SEZ6, RAD51, DIAPH3, PFDN1, RAD54L, MAPK8IP3, DEFB114, TMEM165, ING4, EIF4EBP1, MAD2L1, LCE2A, SF3B4, AQP9, METTL1, MUTYH, CNOT9, DPP4, DRD3, ENG, PARP10, DUSP19, AP3S1, AMBRA1, SLC24A4, CAVIN3, LIMA1, CUEDC2, SLC5A6, FXR1, HPS1, CD81, PDE4D, RAN, INPP5D, CAMKK2, TNFRSF1B, TGFB2, DCP1A, BPNT2, ATP9A, HSPA5, TRH, BCR, KCNJ8, TRPA1, PERP, TGFBR2, BMP8A, CDC42EP1, COMP, FKBP4, CDH7, ATP6AP2, KIF17, IRF1, CCDC181, HRG, CST3, FXR2, KLHL15, CD22, ZNRF4, SERPINB4, PGM1, ITSN2, CDK13, CCDC88A, FGF16, OR2A4, SLC5A4, HLA-DMB, CTDSP2, SMURF1, SASH3, PAH, SMAD3, GAA, FYN, PDSS2, NAGA, BMP4, MOGAT2, CTSL, DLGAP1, CALCA, KDSR, NCF1, LYZ, CCR7, THEM5, LGALS9C, GABRA2, ZC3H12A, IL17A, TGFBR1, SKOR2, FCER1A, SCX, PRKRA, HAUS7, PLA2G4A, CFTR, APBA3, DDI2, SLC25A10, PAQR7, DLL4, SLC25A27, PMPCA, KIAA0319, RFPL1, OR1L4, PRKACA, TWIST1, HMGB1, FBN1, CD68, CARM1, KIR2DL4, BTBD3, IL21, PRKCB, IL33R, CD36, DNASE1L3, FUT7, JUP, SHROOM4, ATXN3, DCDC2, GSK3B, FMO2, FGFRL1, FOXP1, DUSP26, MBLAC1, NABP2, KCNF1, BRCA1, EIF4A3, AQP10, TFRC, JMJD6, EDNRB, DDB2, OLFM1, KCNE2, FGD4, SIRT6, MAFA, TGFB3, F2, COX4I1, PROX1, TBK1, HTR1B, C2CD5, ATP5IF1, CDC42EP5, PRR7, WAS, HGF, PTPN11, TFAM, ATP6V0C, GNB4, PDK4, DMAC2, TIFAB, GTF2H2C, CDC25C, ZMPSTE24, PRKN, POLG2, USP22, ARID4B, ISL1, MTOR, BCL2L10, COL22A1, HAND2, TLR4, RET, SMARCA4, SCN1A, OPRL1, IRAK1, SLC28A3, PPP1R3C, BEX2, HBD, GNAQ, PBRM1, RORC, MAPK3, NADK, E2F1, NUTF2, MMS19, CYP3A7, CFAP77, ITGA4, TIMM50, NEDD4L, SLC26A8, ATF4, UGT1A7, LCP1, C1QTNF1, DAB2IP, SLC12A7, MYO3A, CDK5R1, KIF14, SORCS2, RAB7B, ALLC, CLECL1, KCNJ10, SPIC, EPO, CALM3, FIS1, THOC1, WNT3A, NUP62, SNX19, GPNMB, SPP1, RPL10L, ETS1, TGFB1, FADD, HYAL2, CCNG1, PES1, CFAP97D1, SIX4, ITGB1, RARRES2, ATOH1, SLC38A4, CACNB2, F11R, KITLG, TAF13, FCER1G, SLC18A3, SOD2, ERBB3, NOXA1, PRNP, SLC17A6, MZB1, BCL2L2, LMX1A, FBN2, GLUD1, MAEL, HSPA1A, NCAM1, RREB1, NCOR1, CENPT, CACNB4, SLC17A2, HSF1, GPR27, CORO1A, MKKS, LPIN2, NETO1, BRCA2, SLC25A20, TRMT1, ST6GALNAC3, BMP10, TNF, CNIH3, BIN3, ARHGAP32, CD46, GPD1, SELENOS, ERLIN2, HTT, COX7A1, CD151, POLR2J3, GOLGA2, INF2, PPM1B, PDXP, TRPV4, WNT9B, SLC44A4, TBX5, CLSTN3, KCTD1, SPTBN1, CBLB, GAL, C5AR2, GCNT2, BRSK1, STK38, TNKS2, CDH5, RPS27, FXYD4, RUFY3, DLX5, EIF3H, ETV5, PDPN, MAPDA, METTL5, NET1, BRD2, CA2, CLU, ZC3H13, RIPK1, ICAM1, CLUH, TREM2, PDCD5, SNAP47, DZIP1, RPL27, LAMA5, TYR, BTBD9, SOBP, LEP, BAIAP2, ATP8B4, GABRA5, NPTN, CCL11, H2AC17, SLF1, TMEM53, CDH26, HSPA6, CTBP2, PDGFRA, SSR1, FA2H, FBXO44, TAF9, CAPS2, FGG, MSX1, CYP1A1, CEP97, FOLR1, LRRC55, CLCN6, KIF4B, VPS28, AURKB, BCAR3, ATF7IP, CXCL12, ATAD5, COL16A1, VLDLR, SOX9, CYP2D6, EGFR, NOS2, OSBPL8, CR1L, STAP1, CACTIN, ARG2, MAPK1, ADH1C, FGD1, CLEC7A, CAPN7, SOSTDC1, STARD4, FERMT2, KCTD11, IGF2R, CCL2, BANP, GDE1, DRC9, INO80B, IGFBP7, TAF7, AXIN2, DSC2, TRDN, STBD1, ATP5F1C, CHRDL2, SMAD1, KAT8, ELOVL1, ALDH5A1, PODXL, MSMO1, IL4, EPHA2, BMPR1B, UTP23, P2RY11, RHOA, DDX49, TREH, MKLN1, PIKFYVE, UBR5, TYMP, SAV1, ALDOA, ALG1L2, ZAR1, CLASP1, DECR1, FASLG, SLC29A4, SPI1, SLC38A5, APPL2, KCNG4, TAF2, NODAL, LARS1, PLCG1, HDAC2, TIMP3, HBEGF, CHAC1, EP300, CFAP298, SERPINA12, EPHA5, BICDL1, INPPL1, SEMG2, CTNNA1, CHRNB2, FGFR3, THBS1, NPLOC4, PHF20, CACNA1S, TSLIG3B, DAG1, NKX6-2, P2RY10, RDX, INSIG2, CD79A, VHL, JUNB, ERBB4, CCNF, LEF1, ERCC2, SYT3, LOX, CCDC32, HOXB8, ZDHHC11, KCNQ3, SLC22A13, PDCD10, ZDHHC8, SSTR2, STX4, LIPC, TRIM8, LHFPL4, GTPBP1, WTIP, DEF6, ITPR3, LRFN5, HNF4A, FGF2, GHRH, ARL9, ST6GALNAC4, IFI27, ARHGAP19, PTPN22, HPN, UQCC2, CACNA1B, MAP3K20, PCBD2, CTR9, IL1RAPL1, ECHS1, TPRKB, PPP3CA, HFM1, PLCB3, SOCS5, DIO2, SVOP, FUT9, IKBKB, INHBB, OCRL, SIRT4, RPS2, IL23A, PIGU, MYH11, GAD1, TYROBP, HAMP, CLEC4G, CDC42, HS3ST5, IFT80, GPI, PTPN1, CLK3, KMT2C, EPHB2, HSP90AA1, NGRN, TIMM10, HAUS5, SRP54, EDN1, SPCS2, ATM, ERAP1, EVL, ARHGEF12, CPB2, SNAI2, FGA, CNGA2, WNT1, MCIDAS, IFNA2, KIAA0586, WDR5, P2RX1, FGFR4, HOXB9, MECP2, PIP4K2C, CERS2, SHLD3, MRPL15, EFNA1, PIP5K1C, FGF19, MAP2K2, RAB38, NUP43, POFUT2, C5AR1, DDR2, RHPN2, HLX, DCAF5, ALDH1B1, RPL36A, SLC25A6, PCK1, WDR59, POLD1, DDX1, RGS2, CHN1, EIF5B, IGF2BP2, APOE, PIK3CG, H4C2, ELANE, SUPT20HL2, BMPR2, FCER2, PARD6B, ATP5MGL, MAPK9, SP100, KRTAP9-9, OR12D3, HBG2, VAPB, FFAR1, BLTP2, OSBPL2, BMI1, WDR45B, WNT8A, ATN1, BANF1, DLX2, APPL1, UBE2E2, PARVA, F9, PHB2, GPR149, APOC3, KCNN3, COL3A1, FOXC2, SOX4, PPP1R9B, PKD1L1, CRYAB, PIN1, ARHGAP21, ASS1, MTMR9, CDH1, FGD2, RBPJ, PDK2, RFTN1, INO80D, PRPH2, EPHA1, SREBF2, MIB1, CARMIL1, CLEC6A, SPHK2, MT-ND2, GPR137B, ERP29, TCP1, RCC1, MAMLD1, DNAJC5, CDK10, CFL2, BTG1, DENND1B, PACSIN3, CYP39A1, CHMP6, C3, PEX5, UBA2, SLC5A1, KPNA1, CDKN1A, CACNG7, HOXB7, HAP1, ASAH1, MMP9, CHMP3, CHMP1B, NDC80, MTM1, DPY19L1, CDX2, PDIA3, NDUFA10, XG, VEGFC, CD44, CNOT8, NOL3, NGFR, POSTN, CCDC136, TNFSF4, CNR2, C1R, LIPA, SKIC2, CSNK1A1, GSTO1, ARHGEF10, CLEC11A, FGF10, SPRY2, SSU72L5, TXNRD1, FABP5, MME, SLIT3, IFT88, CISD1, NOG, ASAP2, PPM1J, CDH8, DDX39B, TLR9, FMR1, AVP, ADTRP, SMPD3, SRD5A1, NOPCHAP1, YAP1, MZT1, HAND1, FBXO32, TLR2, DDX54, REEP3, GOT1, GLI3, HSPE1, CSH1, LRP1, FURIN, CDC73, WFDC1, MSTN, NR1H2, IL22RA2, LYN, PLD3, RNASET2, PRICKLE1, STK11, RPL13A, SREBF1, GPC3, CD200R1L, MAP3K21, ARRB2, DMP1, HCK, DMRTC1, GATA3, ATRIP, BMPR1A, KCTD6, CDKN1C, PARP14, RSF1, TOX, FBXL17, AVPR1B, GBA1, DLG2, C1QTNF12, TMEM33, NFATC4, MUL1, GABBR1, BLVRA, KCNJ9, GBP5, CNTNAP4, ATP1A1, CRYM, SERPINB13, ACTR2, ITGB1BP1, CRLF2, TMEM106B, DOCK5, MEF2A, PLA2G4F, SLC27A5, PRMT1, PFN1, PIAS1, EML2, CRY1, PNPLA3, SLC1A2, PAX6, TP73, GALR1, PKD1, DIS3L, SRA1, BCAP31, EFNB2, FLOT2, PI4K2B, CCR2, NPR1, SPPL3, RAD51D, SMAD7, OPN4, SMCHD1, SSTR1, CIAO2A, RAET1L, CTCF, BCL3, HNRNPA1, HTR3D, WNT5A, RPL38, HIPK2, WASHC5, FAAH, MEN1, RNASE6, IER3, PCLAF, CCDC13, NKX2-6, ITPR1, TPP1, NDUFAB1, PTN, PIP, ATP6V1E1, PHAX, ARR3, RRM1, GPR55, SLC25A4, G3BP2, WFDC5, VIRMA, RNASE1, IL18R1, GCKR, ZNF580, FGF13, TRPM4, GATA6, AMPD3, UQCRC1, RBP4, SLC30A5, MIDN, OXSR1, TPT1, DACH2, ECPAS, CSK, PPP1R3A, COP1, ARHGEF28, SHLD2, METTL8, S100B, IP6K1, NME3, CD9, MBTPS2, PCSK9, CNGB1, MYBPH, NAT10, PDGFC, FZD1, DDX11, CSNK1D, ATP6V1B2, PPP1R13L, HPSE, KHDRBS3, PIGZ, TRIP11, STX3, ARHGAP24, FGR, NKX3-1, TUBB2A, COL1A1, FGF1, MYPN, CAD, TFG, KRT5, CALB1, PDGFRB, EBI3, RP1, BARHL2, DOC2B, CALHM6, GPATCH11, E2F7, MEFV, ATP7B, FSTL5, EREG, RBSN, GNAO1, SLC7A7, SLC1A4, CATSPER4, SCN5A, WDR81, METTL21C, KDM1A, OGFR, TACO1, USP3, NLGN1, CAMSAP1, DDX6, KDM6B, PRKCE, TRAF6, EXOC1, SYT5, HSPD1, PPIF, MC3R, MOS, CCL19, PICALM, HPCA, PPP1R10, AQP12B, RHBDD1, SHISA9, CCDC87, PIM3, SRC, NDUFB5, KIF1A, APLN, PTEN, EFNB1, FTHL17, BAMBI, TP53, GRSF1, FZD8, IFI16, SPNS2, HSD17B3, GRIN1, PYCARD, FOXF1, MED6, CALM1, HMCES, ARL3, HIP1, WNT11, VTN, PFN2, OR8B8, MCCC1, MAD2L2, CDC25B, KLF2, TTPA, JAK3, SCRIB, VPS18, TRIM65, EXOC3L2, PPFIA2, TNC, NR1H4, PIBF1, LRP5, DNAJA3, BRPF3, CHRM2, TOP2B, BMERB1, FADS1, CYFIP2, TMEM126A, BBS5, KIFC1, SQSTM1, GPR3, HSPA2, CPNE1, LAMB2, SBF2, RBM12, TMEM135, TSPO, ATP6V1C2, TRAT1, C4B, NRXN2, RAB11FIP3, ELAVL4, NR1H3, IL6, BAIAP3, PKIA, PCDHA1, PPIA, PTPRC, RBX1, PLEC, RABIF, HDAC1, CCL3, GNA12, RAET1E, HNRNPA2B1, TXLNG, LRFN3, ZNF207, AURKA, DMAP1, GPSM1, DQX1, RAB17, MMP1, CLOCK, RAET1G, LPL, PRSS3, ITPKA, DAZL, SRF, HSPG2, ARHGAP22, THG1L, GLP2R, CD47, NDUFA13, CFLAR, TRIP6, IL5, BTN1A1, PABPN1, E2F8, PARVB, RYR3, LAMP5, RNF217, TP53INP2, PAX2, PIK3C3, BORCS8-MEF2B, NUMB, DNAJA4, CIDEA, CAV1, SLC15A1, JTB, DHX36, CNR1, CPAP, LFNG, ILDR2, NOTO, CACNA1D, CCL5, MMP8, CLDN3, CDC26, NFKB1, IFNG, SWAP70, CDT1, LRP2, ELOVL5, MRPS23, TRIP13, LSM6, DPYSL3, CDC23, COPZ1, ETNK1, COL5A2, HEY2, NSG2, PTPRJ, MRPS33, ATP5F1E, ARHGEF9, CXCR3, LPAR1, DNMT1, RC3H1, TSPYL5, DNMT3A, MAK, EHD3, VAPA, FBXO43, CBS, LPIN3, FZD9, HBM, SEMA7A, SNTA1, PCID2, NR3C1, SYK, EPPIN, HIP1R, HMCN2, TTC39C, RCC2, BOD1L2, CAMSAP3, MAGI2, NCKAP1L, DDRGK1, CAV2, ARNT, ASCL1, TLR6, CCNO, ARAF, KAT5, CAV3, MACROH2A1, RARA, PLA2G3, BPY2C, LAMA2, DPP7, RUVBL1, OCA2, HSD17B1, UNC13D, KMT5A, ATG9B, CPT1A, IL2, OR11G2, S1PR1, KCNJ11, MEI4, PNPLA2, RIPK2, TIRAP, LRG1, SFRP4, SFRP1, KIF2C, MRM1, SHH, ATP1A2, PLA2G15, RPS6KB1, CDKL1, CLIC2, TACR2, NCOA5, CECR2, ASAH2, P4HA2, CLSPN, CATSPER2, VEGFA, MAP2, TAFAZZIN, CCAR1, TMEM64, NDUFV1, YY1, C2, MAPRE1, SNRPB2, KLHL12, DNAH2, PCNA, HTR2C, GAS6, DGKQ, CTNNA3, ARHGAP5, NSUN2, GPAM, RGMA, RAC1, BBS2, SLITRK2, TRIOBP, SKOR1, CLCNKA, HHLA2, CPSF2, EIF2B4, CARD11, G6PD, DOCK7, LNPEP, MYO1D, DAXX, CIB1, FLNA, BRAF, SEPTIN9, DDB1, CASP4, ATP11A, DYNC2H1, PLK3, C4BPA, CBX2, SLC38A10, LRRK1, PLTP, MYLIP, GRXCR2, TMEM161B, NDUFB9, MINPP1, SIGIRR, SKIL, TENM4, FGL2, PRKD1, DNM2, HCRT, RALA, CCL15, GSTM4, PGAP1, PLCG2, CYP1B1, FZD10, VPS13A, TLR5, PSEN1, ISG20, NECTIN1, TMTC3, PGF, KCNQ1, COL5A1, DHX57, DTX3L, KMT2E, BAG3, RERG, ERCC6, TOMM7, HDAC4, PRF1, JAK2, AGPAT2, FUS, RPP25, KCNAB3, CBL, BCL2L11, ORMDL1, CA8, SLAMF6, SULT1A2, LCN6, DNM3, JUN, PECR, XCL1, KAT2A, CRIM1, LDLR, SYNDIG1, COPS5, UNC5B, ANXA2, HOXA11, POLQ, WNT7A, MAP10, SH2D2A, LILRB4, CNKSR1, XCL2, ESRRB, CRKL, UQCRC2, PLA2G6, HIPK4, SEPTIN1, SPO11, CDK6, POLA1, SERPINB5, FOXL2, NLRP10, CUL5, PML, UMODL1, RAPGEF1, AWAT1, SLC5A3, IFT74, ZEB1, SENP2, IL1B
